Paper: PMC8374864
Gene lists read by software from the paper's tables and supplementary files (Rummagene). Names were converted to human gene symbols, whatever the organism studied; row order is not kept.

Column: JEM_20210360_TableS1.docx-0-Antigen
Caption: for 5–10 min before antibody staining. Cells were subsequently incubated with fluorescently labeled antibodies (**Table S1**)  lists antibodies used in flow cytometry  Click here for additional data file
Genes (11): CD19 CD24 CD38 CD86 CR2 CXCR4 FAS FCER2 METTL3 PTPRC SDC1
